Gene lists read by software from the paper's tables and supplementary files (Rummagene). Names were converted to human gene symbols, whatever the organism studied; row order is not kept.

Genes (5): C6 C3 C4A C5 C2
Column: gels-09-00839.nxml--Sample
Caption: plateau as P/P0 approaches suggests that only a limited number of macropores are present. **Table 3**  Pore structures of the specimens heat-treated at 1500 °C with various Hf/R molar ratiosC1C2C3C4C5C6

Paper: PMC10606605
